Source: Rummagene, which extracts columns of genes from supplementary tables. Genes are given as human symbols even where the study used another organism, and not in the table's order.

Genes (7): LRRC75A CXCL8 TNFRSF10C ADRA1B ACTB TPD52L1 TMT1B
Column: Table1.xlsx-Table_S1-Supplementary_Table_1_Primer_sequences_of_prognostic_genes

Genes (2472): FGL2 SLC26A7 FAM178B GZMM PDE10A TMEM171 SPOCK3 SULT2B1 TRIM47 MYEF2 TRPM5 SNX22 CFAP54 LAMC2 ACBD7 GPC3 ABCA12 CNFN HHIP COL1A2 APOD HAPLN1 S100A16 TRIM29 CHODL NRIP1 WTIP SPMIP6 ARHGAP19 CXCL16 SGK2 GAP43 GATA5 CCDC54 LY6G6C HBA1 CELF5 SAA1 CENPK PLCH1 AGRN PNOC RGS13 ANKRD35 HAL PCOLCE2 KRT80 TFF3 PKP1 NOL4 RTBDN COL5A3 ANGPTL1 S100A6 RAET1G SLC39A14 GREB1 B3GNT7 CARNS1 LBX2 SEMA3E IGSF21 RARB STAC ERN2 LRRIQ1 HPSE CTLA4 FOLH1 MCEMP1 RAB27B CALB2 MYOT BNC1 CREB5 PALM3 NOS1 EGFL6 SPATA17 NUAK2 HSF5 TSC22D1 DPY19L2 UTS2R TPRG1 GABRB2 GBP1 CACNG4 TRPC4 CHRDL1 ADORA1 HIP1 SLC30A2 MISP PCDHA6 FLT3 C7 SPIB DIRAS3 LRIG1 GCNT4 RIMKLA SCARA5 AMOT ITPKA FCRLA LCN2 CALCA GLDN FAM135B DEFB1 EFHD2 CD164L2 SLC1A2 CDC42EP5 BRIP1 AJAP1 C9orf50 PXDN LRRC2 FAM167A MAP1LC3C CORO2A ATP10B CTRC DPP4 CAPN14 COL23A1 EDN3 GRIN1 IRAK2 JUN SGPP2 CD109 DNASE1L2 AQP5 MFAP5 BNIPL SYT16 FXYD5 LPAR5 PHYHIP C16orf54 PALM MAPK13 LZTS1 FOXS1 LPL SPX NOS2 ENDOD1 GABRP DNAH7 SPARC VGF PKP2 PCYT1B EPHA7 HCN4 CLSTN2 ENPP3 TMT1B TIPE3 TFPI LRFN5 TCEAL2 S100A5 PDE9A ZNF560 PLAU PDE11A FAM171A2 C1orf226 RBM24 GALNT13 HMCN2 NTRK3 C10orf95 CCR8 ARHGDIG KLHL4 ACACB HBB FOLR3 AGR3 CCL18 CA7 WNT3A FCGR2A INHBB TUSC3 NXPH4 ADTRP NKD2 FXYD3 DPP10 TMEM270 MEI4 CCL13 PCSK1 EFEMP1 DSC3 GJA5 AGPAT4 KLHDC8A SHPRH GJA3 SELENOV MCTP2 SHROOM4 TMEM117 TNFSF15 ANGPTL5 PTCHD4 SSTR3 AK7 FIBCD1 NCMAP PDLIM4 GARNL3 CCL17 CLUL1 DACT1 MYZAP SYN1 RPS6KA6 CAPN6 KLK11 MET VCAN WASF3 FOS CXXC5 TMPRSS4 CITED1 TENT5B ASPA SLC1A5 STRA6 NPY TM6SF2 GCSAM DPYSL4 CHD5 NT5C1A ANK2 RTL4 TP63 ADAMTS14 IER5L NOS1AP DRC5 EPPK1 PCDHA1 SAMD4A SRF SEMA4C SDC4 RRAS SOD3 TCERG1L ELMO1 NMU ADAMTS18 ITGA11 SYCE1L KCNK7 PHEX ESR1 PRPH TDRD6 MTTP SLC7A2 SLC45A2 FGFR3 DES CYSRT1 CNGB1 MXRA8 UNC5CL NETO1 BPIFB1 KLK10 CDA NRK C2orf81 GRAP2 CDH2 DLG4 BCL2L1 ITGA7 USP44 FOXP2 BDKRB2 ICAM1 CFAP43 CBLN1 IGFL2 BCAT1 RAG1 HCRTR1 OPN4 NPC2 CADM2 KBTBD8 PNP EVPL RXFP4 SPMIP2 ADAM22 SAMD1 SEC14L4 KRT6A TP53INP2 CYTIP AR MYO3B PCDHA2 CCNA1 ANXA1 ABCA6 IGFL4 UNC5B PAPLN PLA2G2C MMP12 MUC1 RASSF9 TNFRSF10B SLC12A5 SH3RF1 FRMD3 PTGFR TIMP1 PRSS57 LY6K RGPD2 RAET1E ANKRD65 PDE5A LKAAEAR1 NANOS3 FAM43A SMIM43 MICAL2 WSCD2 TAGAP ARHGEF38 CSMD2 CDH15 PSG1 HSPB6 INA TPSB2 SERPINB2 CBX2 SH2D4B CTSB TGM1 PDCD1 FAM180B KCTD8 ABCG5 RASD2 TMEM132A C16orf86 TNFRSF13C SH3GL3 PLA2G2D CST6 PAK5 ARMCX3 FSTL3 FAT2 CAPN8 DNAAF1 CAMK1D CD177 NR1D1 AIF1L APLP1 HOXB6 SIGLEC12 CCDC81 CD48 RDH5 COL7A1 SH2D1A RCOR2 INMT PIWIL1 CHST13 MICALL2 CNTN1 PAQR6 GOLT1A GRIK4 TMEM145 EHF IL7R RADIL IRS4 GALNT9 PCNX2 WDR64 TFCP2L1 RMI2 SCN1B KIF6 SELE PAPPA2 BMERB1 KCNS3 FATE1 VGLL1 ARHGAP36 MAPK4 DAB2IP CYP1B1 F5 PLPPR3 DNAJC5G GDF15 MDFI ARHGAP40 SCG3 PLXND1 TYMS COX4I2 NCAM1 CCR3 GJB6 MOB3B IL6 B3GAT1 CYP17A1 CREG2 RDM1 IER2 PODNL1 EDA2R GFRA3 TGFBR3 PAK3 CFAP299 BRINP3 POU2F3 ZFP69B FFAR4 DEUP1 GOLGA8M SAXO1 TNFRSF12A GIPR LIFR AKR1C2 GRM4 CC2D2B TIGIT MAN1A1 TTC24 RYR2 SNAP25 KCNG2 NEXMIF PLXNA3 FNDC4 ARMH1 P2RY6 CLIP3 PRSS1 STON1-GTF2A1L PLEKHA4 GRIA4 MUC4 SREBF1 CCL22 ALPK2 FOXA1 TRPV3 FOXJ1 TG ENTPD1 PCDH15 MMP14 TAFA5 CDON GZMK RIMBP3C HBA2 HPN DCHS2 GRIK3 BCL2 SV2A EFNB3 TBC1D2 SCML2 TENM1 ITPR1 PELI1 TM4SF4 BCL11A OSR2 FAM3D CXCL17 ELAPOR1 ZNF695 ABCC3 INSL3 EPHA6 ENTPD8 RIN1 HDAC4 ARHGAP23 RUNX2 CHPT1 PLPP4 NMB TMEM184A MTUS1 FBLN7 TM4SF1 PLA2G10 CD300LG CCDC110 LRP1B CCL19 FAM20A TNFSF9 CAPSL PTPRE TMC7 RAD23B MVP ROR1 MPPED2 DRICH1 ISYNA1 IL20RA DNER MIOX TRPM3 CXCL1 GABBR2 PLEKHN1 IGSF3 IL11 KLK13 DIRAS2 FLRT3 SLC6A16 LYVE1 LHFPL4 PRR33 SYNDIG1 DGCR6 MEGF11 NXF3 LRRN4 XKR7 TMEM200A KRT16 TMEM59L EXTL1 KIF12 SALL4 SRPX2 GPC2 CAPN3 HHIPL2 HTR1B ACTN2 NFE2L3 UTS2 FAM167B SLC29A4 BTNL8 ALOX5 BRSK2 TLE1 SRL SH2D4A ZPLD1 GLT1D1 CBLN4 FHDC1 EPHA4 PCLO PLK3 SLC17A5 BTLA S100A9 DPP6 RINL FOSB XDH SERPIND1 MROH6 SAMD11 PKD2L1 CTH LY6E GALNTL6 CDH3 HAP1 RHOBTB3 ENPP6 HLF ABTB2 KRT5 C1orf115 SPRY4 DTHD1 CDT1 APOBEC2 ADH1B PCP4L1 MS4A1 MEGF9 TCL1A GPR37 MT1M GDF10 ARMCX6 BHLHE40 EDIL3 SLC7A4 FBXW10B DCC IL18R1 DLX4 CD72 RGS16 AQP6 SIPA1L2 CTHRC1 SLC26A8 CCL3L3 SLC34A2 TMEM132B SLC35F3 KLRK1 KLK7 HRH1 GJA4 PHLDB2 ZFR2 PRND NXN CDH8 CD247 CD19 GFAP RFX8 RSPH4A UBASH3A GPR161 LY9 RADX DYSF FREM1 RENBP CPNE4 OR7A5 CDH13 CAPN11 CLCA2 EPHB1 CP KCNK15 C3orf80 FMOD DUSP1 CDHR3 TNFAIP6 MMP11 CYP8B1 CALCB CDH16 KATNAL2 ATP12A HS3ST6 ANO5 FOXA2 TMEM163 DYNLT4 TMEM179 UPK3A LRRC4 CCDC141 S100A1 IGFBPL1 MALL CBARP GPX1 GLP1R XPR1 OLFM4 IGFBP3 OCA2 ZNF469 FBXO15 MACC1 LRRN4CL FAM171B TH CERS1 CDK5RAP2 C19orf67 STAP1 IP6K3 CDH4 ESM1 SYT9 INSR CFAP47 HMGA2 SYT1 LIPC P4HA2 APLNR SCEL PCDHGC5 DMRT1 LYPD1 PCSK2 VAX2 CCDC85A ZNF732 LCK GOLGA8Q SMIM24 COL26A1 SPACDR GPR83 ARRDC2 LCN6 NALF1 COL19A1 DNAAF8 CCL26 FBXO30 ADAMTSL5 PBX4 PRTN3 GRIN2C TREM1 MYL11 MCF2L2 ALDH1A3 PLXNC1 SPHK1 COLEC10 MMP16 KRT17 MATN2 KY SSX5 NPAS1 KIAA1549L IBSP PROK1 KCNK5 C16orf96 LGALS3 SVEP1 MANEAL PLEKHG5 CPAP NKAIN4 NPTXR PLCD3 DMBX1 PLAUR CYB5D1 XPNPEP2 GALR1 CD70 GABRD MYH11 SACK1E SFXN3 CLDN9 CAMK1G CLU FUT3 LRG1 SV2B CDH17 PNPLA5 RHOV TMEM215 SLC52A3 CST4 CD3E SMOC2 PLEKHH1 LIPI MYO1A RGS9 SOX8 ALOX12B ENKUR KLK12 EGR2 TMEM119 TRAT1 CMTM3 EPHB3 CD207 SLC6A20 PON2 ZIM2 RAB27A SGCD AKR1C1 SLC24A3 CA5A C2CD4B REEP2 IL17REL PKDCC GPR183 GALE PRDM16 PPP1R3G SLC27A6 AQP9 NMNAT3 QPCT TGM2 CFI BIRC7 RHOH PPEF1 GP5 LGI3 RAB15 DLG2 GPR171 CCDC33 TMSB10 C1QL1 TMOD1 ECM1 CD28 MFAP4 ADGRF4 NRSN1 OMD FGFR2 DVL1 SLC35F4 LRATD2 SLC8A2 L3MBTL4 SLC26A9 POU2AF1 IL1RAP IFITM10 AKAP12 FLNC TOX NGFR APOB KIF21B C16orf46 RAMP1 SIRPG TNFRSF10C FCER1A KIF19 GJB3 LHCGR MYOC MAGEE2 PNPLA1 HBE1 TNS3 CR1 LINGO1 FCGBP OGN PRKG2 GPR162 BFSP2 PDE6A SLC25A33 LGALS2 MAB21L3 CPAMD8 PPP1R14D TPO DPT RYR1 FBXO17 LAMA2 KCNV1 ZPBP ULBP1 TCEAL6 SPMIP8 PROS1 PRDM1 NOX5 SBSPON SLC6A3 APOE ARHGAP6 PPP1R15A CFAP61 IRF5 AOC1 GAS2L2 PLA2G4F DRC7 CHST6 TRPC5OS CD55 S1PR3 PROC FGF20 CTXND1 KLHL34 SNTG2 APLN MLF1 NUDT11 CYP4Z1 CEP170B FHL1 DHDH OTX1 ADAM12 DCSTAMP SPP1 LENG9 TCF7L1 TNNT2 BAIAP3 NR4A1 PROZ PCDH12 COXFA4L2 PYDC1 CRABP2 SEC14L6 RTN2 ARX MRO DOK6 C1QL4 BHLHE22 B3GALT2 CSF3 KCND2 ITGB4 TMIGD2 DISP3 WNT3 TMEM236 DIO2 ADGRV1 CFAP45 OSCAR TACSTD2 APOBEC3B F2R RNASE10 AQP8 TMPRSS11E ART4 PENK EML5 CSPG4 TMEM40 DEPDC1B SPATA9 GGCT CTXN1 PLK2 RASGRP2 CABCOCO1 CDC45 SULT4A1 TNFSF4 ABCA10 PADI4 TLCD3B PLA2G12B CXorf65 BBC3 SLC47A1 NTN1 PDE1C RUNX1 LTA SPOCD1 INF2 SLC30A4-AS1 HOXD1 SYT12 DDX25 TIAM1 LOX SIGLEC15 SDK2 CFAP96 SLC1A7 CDH11 IDO2 SFN RAET1L EGLN3 FAM111B TREML2 DCAF5 PPP2R2C PPARGC1A DCDC1 PLP2 SLAMF1 AOX1 ADM FABP6 ADGRG3 PLEKHG4 NIBAN3 TGFBR1 ZNF99 EPOP MAP2 VPREB3 VASN BEAN1 C6 TRIB3 KRT15 ULBP2 ISM1 EFHB COL4A1 PSORS1C2 KLHL10 ANKRD29 C1QL2 HDC ZNF536 TTLL11 CLDN2 GFRA1 NAB2 TBX1 ART5 HES4 B4GALNT2 HRK ESPN FLRT1 ABCA9 TGFB2 NWD1 MYOZ3 HMGCLL1 NPFFR1 TGFBI GPR4 JAKMIP3 TDRD9 SPOCK2 C22orf15 STEAP2 AQP1 GHR F7 SLC5A2 DLX5 RET ETV4 CLPSL2 NOTCH3 ACER2 CADM3 SYDE2 RGS17 SDC3 MKX HGD CCND1 RGS11 FOXI2 RIMS4 RIPPLY1 CMTM5 SFTA2 CTSA PTP4A3 KLHL6 ELFN2 KCNN4 CCDC148 PYHIN1 NR4A3 ADGRG2 CBR3 LRP4 ROPN1B SIT1 YPEL4 SRRM3 ASXL3 ROR2 CA12 FIBIN TMEM92 IGSF1 CA4 CCL4L1 EVA1A C2CD4C PIP5KL1 RUNX1T1 MRAP2 CARMIL2 EPOR CFAP221 BMP5 TUBA8 CRHR2 GLS2 KCNA2 TC2N KCNJ2 GALNT7 SFTPB SLC26A4 ZNF80 DACH2 DEPTOR ZBTB16 CLEC5A KLHDC7B RNF225 NECAB1 CDH6 DSC2 IRX2 MADCAM1 LONRF3 UBE2QL1 F2RL2 NEXN CDKN1A GBP3 PAPPA SMIM45 BRINP2 PTPN20 G0S2 PALM2AKAP2 GLP2R PHETA1 CNTN5 CELF4 SPECC1 SERPINA1 GSTM5 PLD3 TNNT3 H2AC25 SHC3 AGRP FTCDNL1 LDLRAD3 LEMD1 FCER2 MMP1 UCP2 OPCML ESRRG CXCL8 RARG NOD1 PRSS22 HKDC1 TMEM156 TRIM58 DLGAP2 SLC60A1 ARL14 SH2D6 KLHL30 CACNG8 SNAI1 COL10A1 MYO1G KCTD16 ATIC C1S TSPAN11 MFAP2 TOR4A VSIG1 BMAL2 ELL2 VWA5B2 ETV1 CHIT1 PIMREG TRAF3IP3 FRMPD1 BID ASPNAT RAMACL GPR37L1 CKLF CRLF1 SP140 C8orf88 GP1BA ZFP36L1 PTGDS RGS8 THEMIS FAP ATP11A STEAP4 CNTNAP3 ALDH1A1 GAS1 RAB37 IGSF9 CCL4 CLRN3 MYH7 NECTIN1 RHBDL2 HLA-G ABI3BP RAB44 IGFBP2 SYT5 RUNDC3A CPXM1 GJB4 RTN1 DIO1 HAGHL GDF3 THEM5 CGB7 ACAN KCNQ3 CCDC170 UGT8 CD3G NCR3 KLRC4-KLRK1 GPR174 MAST1 SPRY1 LRRK2 FER1L5 TNNT1 SORD NUGGC C1QTNF7 FYN TRNP1 PAX5 VEPH1 ERFE ME3 LRRIQ3 ASIC2 TSPAN8 KDELR3 RDH12 FRAS1 LIMK1 RHBDF1 CRACR2B TTC39A LRRTM2 SERPINA5 PTPRQ LTF CHRDL2 TRIM63 MATN3 FMN2 P2RX5 GNLY CXCL12 SLC5A5 TMEM121B SCD RNF39 SLC9C1 ANKDD1B CD44 LAMB3 TRMT9B FAM194C FBXO2 ALOX15B C2CD4A HAND2 ADRA2C RETN EGR1 MAG TTLL10 NOVA1 FAM181B DTL DRC1 C17orf107 LIPJ CXCL13 SNX25 IQGAP2 IRX1 STYK1 DYNLRB2 SIGLEC11 COL8A2 MAFB IL1R2 LRGUK BMP2 CCDC87 ANKRD18A SUSD4 CHST2 SETBP1 ZCCHC12 SYTL3 S100A2 HPSE2 SPINT1 PAQR4 EREG DOK7 COL27A1 CATSPER1 CRYAB TRPM8 GLRB CAVIN2 PPP1R1C DHRS2 SH3TC2 SERGEF OIT3 HTR2A TNC SPATA12 EXOC3L4 GNA14 SUCNR1 TESC TMEM108 CLEC17A PDGFRA LAD1 TREM2 RNF150 EGR3 SRPX HLA-DQB2 EPHA3 RASGRF1 MAGEC3 GPR84 CNTN3 KLHL33 SPRED3 PPM1N PEX5L CHRNA4 IGSF9B PIEZO2 IL33 ZBTB8B PSD2 TEDC2 PTPRU XKR5 NXNL2 PERP HDAC9 SEMA3D RIPPLY3 CD40LG GLT8D2 SLC12A3 LRRC7 RTN4R CFAP90 FHOD1 HES6 NHS KRT19 ZMAT4 GABRG3 NPW PRSS3 AGR2 IGSF10 KRTAP5-9 PPP1R42 IQSEC3 MYRF FHL3 HORMAD2 ALDH3B2 ADH1C GLI1 SNCA TLR10 FGF7 CCR9 ATF5 PRSS12 IL17RD GPR85 GLDC SERINC2 LCN12 SOX4 CD6 RIMS2 CIMAP1C TPSAB1 IRX5 ANGPTL4 HES5 CFAP210 PMAIP1 DMBT1 GCOM1 DAB1 PRR36 ZNF385B RGS2 PDIA2 CD79B GOLGA8T PCDHA7 CRLF2 VWA1 STMN2 PDGFA SLC25A25 EVX1 PLEKHG4B PHACTR3 CPA4 SIGLEC6 MYOM3 CXCR4 ERVW-1 TAFA2 LGR5 HTR1D TUB CORO2B TMEM132C TMEM139 EPHX3 MMP7 NRGN LURAP1L ACTN1 NDNF TMEM130 IFT70A PSD3 RAB34 TPPP SLC6A14 GIPC3 GABRQ PLD5 CYSLTR2 POSTN HCAR2 AHNAK2 EFNA3 BLACAT1 ST8SIA4 TMPRSS6 INSC PCDHA3 IYD GCGR PRIMA1 TNIK PDLIM3 IER5 AREG PHLDA3 MSI1 LSMEM2 TIMD4 NPTX2 SCGB3A1 CFTR CRABP1 SSX1 LHX2 BHLHE41 TDO2 HACD1 MAP7D2 CST2 TTC29 LRATD1 ADIG CABYR IL5RA ACKR5 SLC28A3 WNT5A RNF224 SPATA4 USH1C KEL TMEM154 RCAN1 ANKRD37 PRSS23 AMER3 CFD DUSP6 AIM2 LIPH KCNIP4 UBD COL4A6 MEOX2 RAPGEF5 TMEM132D KRTAP5-10 ADAM33 CYP2W1 CYP2S1 DCST1 TMEM41A MST1R BRINP1 SEL1L3 TNFRSF11B CDKN2B HSPB8 PBX3 EN1 FCMR CUX2 SPOCK1 ZG16B GFRA4 GPR132 S100B FBN3 SPIRE2 GPRIN1 NPDC1 CIMIP5 BASP1 UGT2B11 CACNA1B PRR7 PI16 OGDHL NRTN ANKRD30B CCBE1 CABIN1 TCEAL5 TPD52L1 CLMN TLR2 SHF PRR15 NEURL1 TSPAN2 ALK ADAMDEC1 GSDMB SMIM1 C6orf141 CORIN TNNC2 RNF183 PLEKHG2 GPR87 MARCO FOXN1 AUTS2 SOX5 LRRC75A BMAL1 GPT B3GNT3 SCML4 MTMR11 SCIN SEPTIN3 VSTM2L TRAPPC3L SLC4A4 GOLGA8O CDKL1 FCRL3 IHO1 COX6B2 TGFA TIMP4 BMP1 TMEM253 PLA2G7 FREM3 GJC1 SUSD1 GSDMA JPH3 NEGR1 STAB2 PKNOX2 KCNN2 SAA2 FBXO41 TMEM100 C3 STING1 NAPSA GBX2 ADAMTS9 SEZ6L2 CCDC74A GRIA3 SLC16A2 S100A11 TNFSF18 B3GALT5 ARSH NICOL1 HHATL NIBAN1 PLEKHD1 ACKR2 PRMT8 DDB2 GRHL3 CXCL5 C19orf84 EMILIN3 CCDC178 FAM3B SCG2 ARHGAP24 SHC4 HSD11B2 GPR150 WNT9B HECW1 CD37 SLC22A31 APOC1 CHRM3 B3GNT8 PF4 RIMBP2 HPCAL4 ARSL SLC22A4 TAGLN3 GDNF STARD13 OTOS ASPG SLC2A13 PFKFB1 RASSF6 CCN2 CD69 SLC9A5 CD1A TTC39B CD1B AWAT2 C15orf62 TMEM98 OSR1 PTPRC CD3D ZFP36L2 MYO16 ETNK2 NEURL1B IGF2BP2 EAF2 NSG1 FAM20C MAGEL2 PLAG1 RELN ITGA3 PRAF2 DPY19L1 THRSP CITED2 LAMP5 TGFBR3L GOLGA8R MELTF STK32B SH3BGRL3 STX11 ADK ZNF730 EEF1A2 CSGALNACT1 IPCEF1 NHSL2 GPM6A CRYBG2 SLC30A3 RORB CSMD1 CHRNB4 MYBPHL TMEM63B SPTBN2 CLCNKB ARAP2 POU2F2 NID1 KCNK16 TNXB UTS2B S100A4 MECOM BBLN DUSP5 PGR TUBB3 TNFRSF21 ADAMTS12 ODAD2 KLRG1 CSF2 DCBLD2 PLXDC1 GPR156 ZNF157 CCDC146 JAG2 C10orf67 MT1F SMIM22 FER1L6 SELL SLC7A6 SLIT1 FJX1 MYH15 FGF1 COL8A1 TEKT3 STX1B HOATZ KLK6 CYP26A1 GUCY1B1 HSD17B3 DTX4 CDH22 AMBP ZFYVE19 KCNA3 H2BC26 TCIM MYO1H MGAT4B CDC42EP3 MDK IL24 HS6ST3 PDZD7 DKK1 TNNI3 CFAP276 HOXC9 BAX LCNL1 MPZL2 HCN2 CSPG5 KISS1 MREG SEMA3F IGSF5 CNR2 CYP21A2 TRHDE HNF1B CWH43 LTBP1 SYTL5 IQGAP3 ELOVL4 RFLNA FKBP5 C20orf202 SHANK2 WWOX MSN CDC42BPG TAX1BP3 ERICH5 SLC25A48 RAPGEFL1 PTX3 FAM180A IFNE RNFT2 GPD1 MS4A2 PAX9 ERO1B MYBL2 FBLN1 NT5E ETHE1 PRKX PPL IL17C SCN11A UNC80 FSTL4 RGS22 PC FBLN2 MEX3A ANKK1 ELOVL6 SMCO2 DGKI UPP1 ATOH7 CTSG COL1A1 CAMK2N2 AHR PRICKLE1 VTCN1 FAXDC2 ACTBL2 PROM1 FHL2 STRADB ELF5 FOXH1 TLE4 PLXNA4 ST6GALNAC5 APCDD1L LMOD1 OXTR COL13A1 ANKRD2 TNNI1 ATP10A STK32A LPAR1 THBS2 CXCL14 UGT3A2 PNMT SPATA31G1 GFUS ACTN3 TRIM36 NOX4 SLITRK4 KCNK2 ZAP70 CTSC A4GNT PYY KIAA0408 SYNE1 DSEL KLF15 SLITRK2 SPATA18 SHISA9 SPON1 IFTAP DNALI1 ACSL6 C5AR2 ATP6V1B1 ARSI APOBEC3H GPR18 S100A10 RBFOX1 SYP PRELID3A B4GALT6 HTR1F KCNJ6 ZNF883 CECR2 GREP1 TMEM232 PLA2G5 VIT MMRN1 BMPR1B HS6ST2 WDR38 PIANP STAC2 IL1RN BCO2 TMC3 NPY5R ICAM5 TGM3 CD79A SMAD9 PID1 PCDHGC4 CPA3 MGAT3 EYA1 RGS4 FUT2 KASH5 AGTR1 THBS4 PDLIM1 SLC25A15 TSKS UNC5A SACK1A MASP1 C11orf52 TGFB1 LIPM ASF1B SLC6A1 P2RY10 ARC PEG3 CLDN16 METTL24 CNGA3 ALDH3B1 MBOAT2 LINGO2 SLC39A12 PGM5 ABCA4 LOC102724197 AVPR1A PKHD1L1 RERGL NHLRC4 ACY3 EDARADD MAMDC2 CLGN PKDREJ PTGER1 MAD2L2 WNT10A ECEL1 SOSTDC1 EPHA10 ITK UPK2 CACNB1 ST8SIA2 WNT11 EPS8 CD151 PLA2R1 PRB3 FLRT2 C12orf56 IL36RN PLPP2 LHB MFGE8 MUC20 ERBB3 LAYN PTPRR BLK SCUBE3 AK1 KLK5 PRRT4 SLAMF6 IRS1 FAXC SLITRK3 TMC6 IMPA2 AKAP3 CLDN1 PITX3 TOP6BL COMP CA2 ENTPD2 CFAP74 H1-3 TMCC3 CDSN SLC17A7 ATP8A2 SLC10A4 NTM B4GALNT3 PLSCR4 MS4A12 PFKFB2 CCN4 TRPC5 IGFBP6 FAM124A QSOX1 MILR1 ABR PPP1R16B LONRF2 CEMIP E2F1 CTSH MRGPRE LYPD6 DPYSL3 TULP2 OR13A1 CYTH3 STXBP5L TYRO3 ZNF831 GYS2 E2F7 EPHX4 RXFP1 MAP3K6 EOMES SLCO4C1 RXRG SERHL2 NLRP6 CPA6 VSIG8 FGF11 LGALS1 ELF3 PHLDA2 ARSJ TRABD2A KLK2 GGT6 PRDM8 PERM1 AMIGO2 ITGA2 MYH10 CYS1 ANO4 AZU1 C19orf33 ICOS SLPI MTHFD1L CATSPERB MRC2 WNT7B SEC14L2 NELL2 PODN TMEM255A ATP2C2 CCNP ELAVL3 PROX1 ENO4 ALPL MAB21L1 SFTPA1 CFB IKZF1 MYEOV PDLIM7 RANBP3L ABCA8 CD276 DCN FN1 ZSCAN4 FOXQ1 CA11 USP49 LAMP3 RNF223 MLXIPL COXFA4L3 MUC21 COLEC12 CST5 NPFFR2 LRCOL1 ENG F12 SLITRK6 MTCL3 GRB7 LOXL2 NKX3-2 CRYBG3 AFF2 RNF24 TLCD1 GPRC5B RPH3A PCDHB2 DNAH8 P3H3 NLRP14 MLNR FABP4 SAMD5 SLC52A1 TMPRSS3 MSLN NOTUM EBI3 PPBP ABCG4 CX3CL1 PCDH17 CRIPTO LRP2 EML6 GPR141 KRT27 PRTG SDK1 ADAMTS7 FERMT1 STAR ANKS1B TCEAL7 CDADC1 ASPHD1 TMEFF2 LCN10 RSPO3 ARHGEF28 CCSER1 BCL11B FRMD5 DHRS3 ZDHHC11B ENC1 CRTAM ABCC4 COL5A1 ABHD17C ZFPM2 MOCOS SYTL1 PRRG3 PDZK1IP1 PWWP3B GCKR KISS1R KL SLC5A8 PDE4C SLCO1C1 VEGFD FOXD2 CCND2 TMEM220 BMP8A COL25A1 NME8 LSR AGT SEPTIN1 FMO2 ADH6 QRFPR GALNT5 SHH L1TD1 GOLGA8A EPHA5 ZNF581 SLC5A12 ALDH1A2 CPA5 ATF3 PCDHAC2 CR2 RRAD AQP4 HIGD1B COL3A1 EMILIN2 LDHAL6A SDR16C5 FPR2 KRT14 BRSK1 WNT7A UBTD1 DAPL1 MPL FAM151A TBC1D4 SPDEF CD38 TGFB1I1 ENTREP2 ZMAT3 C1orf116 C3orf52 SCN3A PPP1R1B CDC42EP1 SLC35F2 PRSS50 ALKAL2 CLEC14A UCN LRRC52 ADAMTS2 NRP2 PCDHA5 DGAT2L6 DIRAS1 SYNDIG1L CCL2 ANKRD55 FCRL1 GOLGA7B ORM1 ST3GAL5 OR2I1 JAKMIP1 CPT1C ISG15 CRACDL SLC17A9 KLC3 BICDL2 DNAJB4 PRKCQ SBSN LIMD2 CLVS1 DAPK2 NGEF MACROD2 KIAA0319 SNORC ZDHHC11 QRFP KRT78 SHISA6 KIT NEK10 TESPA1 TNFRSF13B CCN1 PGA5 FBXW10 TTC34 RNF144A TMEM79 HFM1 CRHR1 VNN2 FGFBP1 DRAM1 FRMPD3 DUSP4 HIF3A DOCK9 KHDRBS2 CPM SRCIN1 NTNG1 CCDC160 SPATA46 TMEM74B KCNJ13 PMEPA1 SNCG EHD2 KCND3 SPAG5 SCG5 AKR1E2 TRIM46 CCR10 SLC38A11 CYP24A1 PI4K2A SVOPL FCN3 GPR153 NEFL DRP2 FOXA3 TRIM54 CYP26C1 KRT13 ADGRA3 MYBPH RUNX3 CHI3L1 IVL ALAS2 OLAH DRAXIN NECTIN4 TSNAXIP1 EMP2 GALR2 TOB1 HP RAB3B DLL4 CD5 IRAG2 DAW1 SORBS2 CASZ1 COL2A1 ASCL5 KCNIP1 NSG2 CCL21 ELFN1 TUBB1 RPS6KA5 CYP4B1 CCR7 PAPSS2 WDR72 GOLGA8K AMH MUC19 PAFAH1B3 CEACAM6 DNAH6 SLITRK5 SPINK2 SFTPA2 DMD ADGRB3 CDH24 PASK HEY2 BEX1 SLC5A1 PLEKHS1 CYP7B1 PCSK6 C1QTNF12 NLGN1 KCP ACOT7 DIPK1C MAB21L4 CYP2J2 MKRN2OS ADRA1B MCAM TINCR PTCH2 IL16 SEMA6B CASTOR2 CDKN2A AMN BPI IRF8 RNF175 SMTNL2 ITLN1 RAG2 KLK4 NFATC2 SYT8 COL5A2 SLCO4A1 NRCAM F10 SERTM1 FXYD1 ECE1 KREMEN2 FBLN5 RAP1GAP FAT4 MYADM MAMLD1 HPGDS LINGO3 SULT1C4 ADCY8 CAMK2N1 DCLK3 NLGN3 FBLL1 CFAP77 INAVA GABRB3 FMO1 BTN1A1 COL11A1 SLC18A2 CHGB HES2 MT1A CCL20 SDC1 CIMIP6 RSPO4 FAM163A REN GRAMD2A NCOR2 ERP27 CDR2L RNASE2 KLF6 FRMPD2 NFATC1 PCSK1N ABCC11 ERBB4 SOX11 SMCO3 TTLL9 RFX4 LRRC4C LMO3 ID4 CFAP46 XKRX CLDN10 ETV5 PDZRN4 UNC13C
Column: Table1.xlsx-Table_S2-Supplementary_Table_2_The_results_of_univariate_Cox_regression_analysis

Genes (35): EPS8 TGFA TMT1B MEGF9 RDH5 GPRC5B ENDOD1 RAD23B DPP4 ENTPD1 CCND2 PLAG1 MYO3B TNIK STRADB FRMD3 ADK CYP4B1 CXCL8 C1orf115 CLDN2 PRDM1 RTL4 MTUS1 ADAMTS9 CTXND1 RAB15 LRRC75A ADRA1B APOE TNFRSF10C SH2D4A CHPT1 GLT1D1 TPD52L1
Column: Table1.xlsx-Table_S3-Supplementary_Table_3_The_results_of_univariate_Cox_regression_analysis; Table1.xlsx-Table_S4-Supplementary_Table_4_The_results_of_proportional_hazards_assumption_test

Paper: PMC11576184
